Paper: PMC2899478
Source: Rummagene, which extracts columns of genes from supplementary tables. Genes are given as human symbols even where the study used another organism, and not in the table's order.

Column: v1.xml-Table_2-24-h_SBP
Genes (7): SLC25A5, C6, CD2, CD4, CCL3, C5, C4A
